Paper: PMC5495514
Gene lists read by software from the paper's tables and supplementary files (Rummagene). Names were converted to human gene symbols, whatever the organism studied; row order is not kept.

Column: pgen.1006710.s003.docx-0-Combined_Cohort_8
Caption: induration (combined cohort beta = -3.34, 95% CI -4.53 to -2.14, p = 6.95x10-8; **S3 Table**)  Single nucleotide polymorphisms associating with continuous tuberculin skin test induration in an additive genetic model.(DOCX)  Click here for additional data file
Genes (14): NMNAT3 TPGS2 NEO1 CCDC89 GABRG2 ARL4C CCDC85A ZNF512 CPNE4 CXCL12 RPS6KC1 COL4A2 SIPA1L3 PRKAG2

Column: pgen.1006710.s001.docx-0-Combined_Cohort_8
Caption: results (combined cohort beta = -4.14, 95% CI -5.55 to -2.74, p = 1.45x10-8; **S1 Table**)  Single nucleotide polymorphisms associating with continuous tuberculin skin test in a dominant genetic model.(DOCX)  Click here for additional data file
Genes (11): FBN2 LARS2 IRX1 TPGS2 POLD3 SLC16A7 RNF19A GPC6 COL4A2 RAB18 UBASH3A

Column: pgen.1006710.s011.docx-0-TST_Dichotomous_Status_5mm_threshold_8
Caption: false positive subjects (n = 20), or both did not affect the results substantially (**S11**)  Single nucleotide polymorphisms associating with tuberculin skin test dichotomous status (< versus ≥ 5mm) and continuous tuberculin skin test induration using a dominant genetic model in the combined cohort after removing patients with possible false negative TST results.(DOCX)  Click here for additional data file
Genes (7): MINAR1 TPGS2 GRID1 CDH20 ANKRD33 GPC6 DOCK9

Column: pgen.1006710.s013.docx-0-TST_Dichotomous_Status_5mm_threshold_8
Caption: Single nucleotide polymorphisms associating with tuberculin skin test dichotomous status (< versus ≥ 5mm) and continuous tuberculin skin test induration using a dominant genetic model in the combined cohort after removing patients with possible false positive TST reaction to a childhood BCG vaccine and possible false negative TST reactions.(DOCX)  Click here for additional data file
Genes (8): MINAR1 COL4A2 KSR2 CNTNAP2 TPGS2 CDH20 ANKRD33 GRID1

Column: pgen.1006710.s005.docx-0-Combined_Cohort_8
Caption: Fig and Tanzania (OR = 0.33, 95% CI 0.18–0.59, p = 1.81x10-4; Table 6, **S5**)  Single nucleotide polymorphisms associating with continuous tuberculin skin test in a recessive genetic model.(DOCX)  Click here for additional data file
Genes (16): SMURF1 TBC1D22A FERMT1 RAD51B ESR1 KAZN XCL1 HHIPL1 ZBTB10 SBSN ZFYVE1 TRMT10B FRY NMNAT3 SLC16A7 FAT4
